Paper: PMC11488104
Source: Rummagene, which extracts columns of genes from supplementary tables. Genes are given as human symbols even where the study used another organism, and not in the table's order.

Column: thnov14p6392s1.pdf-20-Gene_name
Genes (11): CD163 CD68 PTBP1 CTNNB1 PLOD1 GAPDH MRC1 VIM PLOD3 COL4A1 CD86

Column: thnov14p6392s1.pdf-21-ABI3BP
Genes (39): IL6 DCN TIMP3 SERPINE2 VEGFA ENO2 FLNA FSTL3 POSTN PTX3 GPC1 AREG COL5A3 LAMA1 CD44 SGCD ECM2 SNAI2 PCOLCE2 CADM1 NOTCH2 MATN3 GAS1 TPM1 LRP1 TGM2 FBLN5 COMP MMP1 ITGAV P3H1 PLOD1 TAGLN COL11A1 SAT1 MXRA5 CXCL1 IGFBP2 COL3A1

Column: thnov14p6392s1.pdf-21-ACTA2
Genes (39): FBN1 FMOD PPIB LRRC15 COL6A2 COPA GEM PDGFRB LAMA2 FAP DKK1 PVR TFPI2 CXCL8 THBS1 IGFBP3 FUCA1 ITGB1 MCM7 EDIL3 COL12A1 COL4A1 SGCG CD59 CALD1 MYL9 NT5E BASP1 TNC SCG2 SERPINH1 CXCL12 GPX7 VEGFC LGALS1 PLOD2 TPM2 SNTB1 MMP14

Column: thnov14p6392s1.pdf-21-ADAM12
Genes (39): CRLF1 THBS2 ITGB3 NTM COL6A3 SFRP1 CDH11 LAMA3 FZD8 SPARC LUM TNFAIP3 MMP2 CXCL6 COL4A2 IGFBP4 PDLIM4 SDC1 INHBA QSOX1 PLOD3 MYLK TPM4 LOX COL16A1 FAS PRRX1 EFEMP2 SLC6A8 VIM BDNF TGFB1 FN1 DPYSL3 GJA1 MEST GREM1 CALU FBN2

Column: thnov14p6392s1.pdf-21-ANPEP
Genes (39): ITGA2 ELN IL15 PMEPA1 LAMC1 CDH2 SFRP4 PRSS2 VCAM1 COL7A1 FBLN1 PFN2 LOXL1 SDC4 NID2 CCN2 TNFRSF11B COL1A1 CCN1 MFAP5 OXTR HTRA1 DST GADD45A MMP3 BGN GLIPR1 RGS4 FOXC2 WIPF1 TGFBI CAP2 COL5A1 SPOCK1 FERMT2 THY1 SLIT2 MAGEE1 ITGB5

Column: thnov14p6392s1.pdf-21-APLP1
Genes (39): CAPG WNT5A COL1A2 GADD45B CTHRC1 MSX1 COL8A2 FSTL1 PCOLCE PMP22 IL32 PTHLH FGF2 NNMT SERPINE1 FBLN2 SLIT3 RHOB EMP3 CDH6 SPP1 TNFRSF12A COL5A2 LOXL2 ID2 JUN MATN2 LAMC2 PLAUR COLGALT1 VCAN MGP BMP1 SGCB DAB2 ITGA5 ECM1 TGFBR3 TIMP1

Column: thnov14p6392s1.pdf-22-WIPF1
Genes (13): ID2 FERMT2 PRRX1 SNTB1 DPYSL3 HTRA1 VCAN RHOB DAB2 TIMP3 NOTCH2 LRP1 ABI3BP
